Paper: PMC9580883
Source: Rummagene, which extracts columns of genes from supplementary tables. Genes are given as human symbols even where the study used another organism, and not in the table's order.

Column: DataSheet2.xlsx-Table_S2_Complete_PCPIs-Protein_name
Caption: Click here for additional data file
Genes (823): AADAT ABAT ABCB1 ABCB11 ABCC1 ABCC9 ABCG2 ABHD6 ABL1 ABL2 ACACA ACACB ACE ACHE ACLY ACP1 ACVR2B ACVRL1 ADA ADAM17 ADAMTS4 ADAMTS5 ADCY5 ADK ADORA1 ADORA2A ADORA2B ADORA3 ADRA1A ADRA1B ADRA1D ADRA2A ADRA2B ADRA2C ADRB1 ADRB2 ADRB3 AGTR1 AGTR2 AHR AKR1A1 AKR1B1 AKR1B10 AKR1C1 AKR1C2 AKR1C3 AKR1C4 AKT1 ALB ALDH2 ALDH3A1 ALK ALOX12 ALOX15 ALOX5 ALOX5AP ALPL AMD1 AMPD3 AMY1A ANPEP AOC3 APEX1 APP AR ARAF ARG1 ATP12A ATP1A1 AURKA AURKB AURKC AVPR1A AVPR2 AXL BACE1 BBOX1 BCHE BCL2 BCL2A1 BCL2L1 BDKRB1 BHMT2 BLK BMP1 BMPR1B BMX BRAF BRD2 BRD3 BRD4 BRS3 C5AR1 CA1 CA12 CA13 CA14 CA2 CA3 CA4 CA5A CA5B CA6 CA7 CA9 CACNA2D1 CACNA2D2 CALCRL CAMK1 CAMK2B CAMK2D CAMKK2 CAPN1 CAPN2 CARM1 CASP3 CASP7 CASR CBR1 CCKAR CCKBR CCNT1 CCR1 CCR2 CCR5 CCR8 CCR9 CD274 CD38 CD81 CDC25A CDC25B CDC45 CDC7 CDK1 CDK19 CDK2 CDK3 CDK4 CDK5 CDK6 CDK7 CDK8 CDK9 CDKL3 CERT1 CES1 CES2 CFD CFTR CHEK1 CHEK2 CHRM1 CHRM2 CHRM3 CHRM4 CHRM5 CHRNA4 CHRNA7 CHUK CIT CLK1 CLK2 CMA1 CNR1 CNR2 COMT CPA1 CPA3 CRHR1 CSF1R CSK CSNK1A1 CSNK1E CSNK1G2 CSNK2A1 CTNNB1 CTSB CTSC CTSD CTSE CTSG CTSH CTSK CTSL CTSS CXCL8 CXCR1 CXCR3 CYP11B1 CYP11B2 CYP17A1 CYP19A1 CYP1A1 CYP1A2 CYP1B1 CYP24A1 CYP26A1 CYP26B1 CYP27B1 CYP2C19 CYP2C9 CYP2D6 CYP3A4 CYP51A1 DAGLA DAO DAPK1 DCLK1 DCLK3 DDR1 DDR2 DGAT1 DHCR7 DHFR DNM1 DNMT1 DNPH1 DNTT DPP4 DPP7 DRD1 DRD2 DRD3 DRD4 DUSP3 DYRK1A DYRK1B DYRK2 ECE1 EDNRA EGFR EGLN1 EIF2AK1 EIF2AK4 EIF4A1 ELANE ENPEP ENPP2 EPHA1 EPHA2 EPHA3 EPHA4 EPHA5 EPHA6 EPHA7 EPHA8 EPHB1 EPHB2 EPHB3 EPHB4 EPHB6 EPHX1 EPHX2 ERAP2 ERBB2 ERBB4 ERN1 ESR1 ESR2 ESRRA ESRRB EZH2 F10 F2 F2R F3 F7 FAAH FABP1 FABP2 FABP3 FABP4 FABP5 FASN FBP1 FDFT1 FES FFAR1 FFAR4 FGF1 FGF2 FGFR1 FGFR2 FGFR3 FGFR4 FGR FKBP1A FLT1 FLT3 FLT4 FOLH1 FRK FTO FUT4 FUT7 FYN G6PD GABBR1 GABRA1 GABRA2 GABRA3 GABRA5 GABRR1 GAPDH GBA1 GC GCG GCGR GCK GFPT1 GLI1 GLO1 GLRA1 GLRA2 GLUL GNRHR GPBAR1 GPR18 GPR35 GPR55 GRB2 GRIA1 GRIA2 GRIA4 GRIK1 GRIK2 GRIK3 GRIK5 GRK6 GRM1 GRM2 GRM3 GRM4 GRM5 GRM6 GRM7 GRM8 GSK3A GSK3B GSR GSTK1 GYS1 HAO1 HCAR2 HCK HCRTR1 HCRTR2 HDAC1 HDAC10 HDAC2 HDAC3 HDAC4 HDAC6 HDAC8 HIF1A HIPK1 HIPK2 HIPK3 HIPK4 HK1 HK2 HMGCR HNF4A HPGDS HPSE HRAS HRH1 HRH2 HRH3 HSD11B1 HSD11B2 HSD17B1 HSD17B14 HSD17B2 HSD17B3 HSD3B2 HSP90AA1 HSP90AB1 HSPA1A HSPA5 HSPA8 HTR1A HTR1B HTR1D HTR1E HTR2A HTR2B HTR2C HTR3A HTR4 HTR5A HTR6 HTR7 ICMT IDH1 IDO1 IGF1R IGFBP3 IKBKE IL2 IL6 IL6ST ILK IMPDH1 IMPDH2 INSR IRAK4 ITGAL ITK JAK1 JAK2 JAK3 JUN KAT2B KCNA3 KCNA5 KCNH2 KDM2A KDM3A KDM4A KDM4C KDM4E KDM5C KDM6B KDR KEAP1 KIF11 KISS1R KIT KLK1 KLK2 KLK3 KMO KYAT3 KYNU LAP3 LCK LDHA LDHB LGALS3 LGALS4 LGALS7 LGALS8 LGALS9 LIMK1 LIMK2 LIPE LRRK2 LSS LTA4H LTB4R LYN LYPLA1 LYPLA2 MAOA MAOB MAP2 MAP2K1 MAP2K2 MAP2K4 MAP2K5 MAP3K10 MAP3K11 MAP3K14 MAP3K20 MAP3K8 MAP3K9 MAP4K5 MAPK1 MAPK10 MAPK11 MAPK12 MAPK13 MAPK14 MAPK15 MAPK3 MAPK8 MAPK9 MAPT MC1R MC4R MCHR1 MCL1 MDM2 MDM4 MERTK MET METAP1 MGAM MGLL MIF MINK1 MKNK1 MKNK2 MME MMP1 MMP12 MMP13 MMP14 MMP2 MMP3 MMP7 MMP8 MMP9 MPEG1 MPG MPO MST1R MTNR1A MTNR1B MTOR MYLK MYLK2 MYLK3 MYLK4 NAE1 NAMPT NEK11 NEK2 NEK6 NEU2 NEU3 NEU4 NFE2L2 NGFR NLK NMUR2 NOS1 NOS2 NOS3 NOX4 NPC1L1 NPY2R NPY5R NQO2 NR0B2 NR1H2 NR1H3 NR1H4 NR1I2 NR1I3 NR3C1 NR3C2 NTRK1 NTRK2 NTRK3 NUAK1 OAT ODC1 OGA OPRD1 OPRK1 OPRL1 OPRM1 OXER1 OXSR1 OXTR P2RX3 P2RX7 P2RY12 PABPC1 PAK1 PARP1 PCK1 PCSK7 PDE10A PDE1B PDE1C PDE2A PDE3A PDE3B PDE4A PDE4B PDE4D PDE5A PDE6A PDE7A PDE9A PDGFRA PDGFRB PDK1 PDPK1 PEPD PER2 PFKFB3 PGA5 PGD PGF PGGT1B PGR PHF8 PI4KB PIK3C2A PIK3C2B PIK3C3 PIK3CA PIK3CB PIK3CD PIK3CG PIK3R1 PIM1 PIM2 PIN1 PKM PKN1 PLA2G10 PLA2G1B PLA2G2A PLA2G2C PLA2G4A PLA2G5 PLG PLK1 PLK3 PLK4 PNMT POLA1 POLB PON1 PPARA PPARD PPARG PPM1A PPM1B PPP1CA PPP1CC PPP2CA PPP2R5A PPP5C PRCP PREP PRF1 PRKCA PRKCB PRKCD PRKCE PRKCG PRKCH PRKCQ PRMT1 PRSS1 PSEN1 PTAFR PTGDR PTGDR2 PTGER1 PTGER2 PTGER3 PTGER4 PTGES PTGES2 PTGFR PTGIR PTGS1 PTGS2 PTK2 PTK2B PTK6 PTPA PTPN1 PTPN11 PTPN2 PTPN6 PTPRA PTPRC PTPRF PTPRS PYGB PYGL PYGM QDPR RAC1 RAF1 RAPGEF4 RARA RARB RARG RASGRP1 RASGRP3 RBP4 RELA REN RET RIOK2 RIPK1 RIPK2 RNPEP ROCK1 ROCK2 RORA RORB RORC ROS1 RPS6KA3 RPS6KA4 RPS6KA6 RPS6KB1 RXRA RXRB RXRG S1PR1 S1PR3 SCARB1 SCD SCN9A SERPINA6 SERPINE1 SETD2 SETD7 SF3B3 SGK3 SHBG SHH SIGMAR1 SIK1 SIK2 SIRT2 SLC10A1 SLC10A2 SLC13A5 SLC15A1 SLC16A1 SLC1A1 SLC1A2 SLC22A12 SLC22A6 SLC28A2 SLC28A3 SLC29A1 SLC33A1 SLC37A4 SLC5A1 SLC5A2 SLC5A4 SLC6A1 SLC6A11 SLC6A12 SLC6A13 SLC6A2 SLC6A3 SLC6A4 SLC6A9 SLC8A1 SLK SMO SNCA SOAT1 SORD SPHK1 SPHK2 SQLE SRC SRD5A1 SRD5A2 SREBF2 SRM SRMS ST3GAL3 ST6GAL1 STAT1 STAT3 STK10 STK16 STK36 STS SYK TACR1 TACR2 TACR3 TAOK1 TAOK2 TAS2R31 TBK1 TBXA2R TBXAS1 TDP1 TEK TERT TESK1 TGFBR1 TGFBR2 TH THRA THRB TIE1 TLR4 TLR9 TNF TNIK TNK1 TNK2 TNKS TNKS2 TNNI3K TOP1 TOP2A TPMT TRPA1 TRPM8 TRPV1 TRPV3 TTK TTL TTR TUBB1 TUBB3 TYK2 TYMS TYR TYRO3 UGCG UGT2B7 UPP1 USP1 VCP VDR VEGFA WEE1 XDH YES1 YWHAG ZAP70

Column: DataSheet2.xlsx-Table_S4_Disease_proteins-Protein; DataSheet2.xlsx-Table_S5_Annotated_PCPI-SIGNOR-Entity_B
Caption: Click here for additional data file
Genes (26): AKT1 ARAF BCL2 BRAF CASP3 CTNNB1 EGFR GRB2 GSK3B HRAS JUN MAP2K1 MAP2K2 MAPK1 MAPK10 MAPK3 MAPK8 MAPK9 MTOR PIK3CA PIK3CB PIK3CD PIK3R1 RAF1 RPS6KB1 TGFBR2

Column: DataSheet2.xlsx-Table_S6_Evaluation_by_docking-Protein
Caption: Click here for additional data file
Genes (9): AKT1 BCL2 BRAF EGFR GSK3B MAPK1 MAPK3 MTOR PIK3CA
